Source: Rummagene, which extracts columns of genes from supplementary tables. Genes are given as human symbols even where the study used another organism, and not in the table's order.

Genes (685): ABCA10 ABCA5 ABCB6 ABCE1 ABHD13 ABL1 ABLIM1 ACOT13 ACOX3 ACSL4 ADAMTS14 ADAMTSL3 ADCY5 ADGRE5 ADGRF3 ADGRG3 ADGRL4 ADIPOR2 ADSL ADSS2 ADTRP AFF1 AGBL4 AGFG1 AGL AGPS AHCY AHR AIF1L AK2 AK3 AK9 AKIP1 AKNAD1 ALAD ALAS1 ALG12 ALK ALKBH1 ALOX5AP AMIGO3 AMPD2 ANGPTL6 ANKRD10 ANKRD34A ANO8 AP4S1 AP5B1 APOO AREL1 ARFGEF3 ARHGAP29 ARHGAP45 ARHGEF38 ARID1A ARID1B ARL16 ARRDC1 ARSF ASCL1 ASPNAT ASZ1 ATIC ATP11A ATP1B3 ATP2C1 ATP5MF ATP6V0A2 ATXN7 ATXN7L1 AZU1 B3GALT2 BACE2 BANK1 BATF BATF3 BCAS3 BCL2 BCL6 BCO1 BCR BCS1L BHLHE23 BHLHE40 BLK BLOC1S2 BMI1 BMP7 BOC BRAF BRD9 BRIP1 BTBD10 BTBD17 BTBD9 BTN3A3 C10orf67 C17orf58 C1QC C1QTNF3 C1orf210 C2orf76 C4orf36 C9orf50 CA7 CA8 CAB39 CACNA2D3 CACNG3 CAD CADM2 CAPN2 CARM1 CARS1 CARS2 CASP14 CASTOR1 CBFB CCDC107 CCDC14 CCDC150 CCDC171 CCDC3 CCDC47 CCDC50 CCDC61 CCDC87 CCDC91 CCL20 CCL21 CCM2 CCND2 CCND3 CCNE1 CCNT1 CD19 CD79A CD79B CD81 CD8B CDC20B CDC50B CDH22 CDON CDX2 CEACAM6 CEBPA CELF2 CEND1 CENPA CEP104 CEP126 CEP76 CERCAM CERS3 CFAP161 CFAP46 CFD CFL1 CHGA CHKB CHP1 CHUK CIB2 CIBAR1 CISH CITED2 CLDN19 CLDN22 CLDN24 CLEC18A CLHC1 CLMP CLPSL1 CMIP CMPK2 CNOT6 CNPY2 CNR2 COA5 COA7 COL23A1 COLEC11 COMMD6 COPS9 COQ10A COQ4 CPD CPEB4 CPN2 CRACR2B CRAT CRISP1 CRTC3 CRYAB CSF2RA CSF2RB CSNK1G2 CTBP1 CTNNB1 CTPS1 CXCL12 CXCL13 CYB561A3 CYB5B CYP21A2 CYP4B1 CYP7B1 CYRIA DAPL1 DARS2 DBNDD2 DCST2 DDC DDX27 DECR1 DEF8 DEFB127 DENND4A DENND5B DGKE DHODH DHRS4L2 DKK1 DLD DLL1 DLST DLX1 DMRT1 DMXL1 DNAI7 DNAJB11 DNAJC13 DNM1 DNM3 DOCK2 DOCK5 DPM2 DPYD DUSP10 DUSP19 DUSP22 DUSP3 DUSP4 DUSP8 DYNC1I2 DYSF EBF1 EEA1 EED EEIG2 EFNA2 EGFLAM EHD1 EHD4 EIF2S1 EIF4A2 ELMO3 ELOA EML4 EP300 EPAS1 EPHX3 ERN1 ERO1A ESR1 ESYT1 ETV6 EVI5 EXTL2 EZH2 FAM135B FAM227B FAM3B FAM47C FAR1 FBXL6 FBXO36 FBXO4 FBXW12 FCAMR FDX1 FECH FERMT1 FGF14 FGF22 FGFBP3 FGFR2 FGG FHL3 FLI1 FLT1 FLT3 FLVCR1 FMO3 FN3K FNIP1 FOLR2 FOXA1 FOXD4 FSCN1 FTHL17 FUOM FURIN FUT5 FZD5 GAB1 GAB2 GAL GALK2 GALNT12 GALNT9 GAPVD1 GATA1 GATA3 GATD1 GATM GBX2 GCFC2 GCLC GCLM GCSAML GCSH GDF3 GDF9 GFI1 GFI1B GFRA3 GGACT GHSR GID4 GIMAP1 GJB6 GJC1 GLIPR1 GNG13 GNG2 GNG5 GOLGA5 GOLGA7 GOLIM4 GOLPH3L GPR174 GPR3 GPR35 GPR82 GPR87 GRB2 GRIK4 GSDMB GSE1 GSS GTF3C2 GYPA H2BC12 H2BC26 H4C7 HACD2 HAND2 HAUS7 HBG1 HDAC2 HDAC7 HELB HERPUD1 HID1 HMGCL HMX1 HNF1A HNF1B HOXB7 HOXB8 HOXC10 HP HRAS HSD17B14 HSPA1A HSPA6 IDH1 IDH2 IFNA17 IGF1R IGF2BP1 IGFBP3 IGFLR1 IGIP IKBKB IKZF1 IKZF3 IL13RA1 IL15RA IL18 IL31 IL36RN IL6ST INPP5F INTU IRF2 IRF2BP2 IRF4 IRF8 IRS1 IRS2 ISL1 ITGA9 ITPK1 ITPRID1 ITSN2 JAK2 JUN KARS1 KBTBD2 KCNC1 KCNK12 KCNK13 KCNK4 KCNQ2 KCTD16 KDELR1 KDM5C KIAA0586 KIF16B KIF6 KLF5 KLLN KRABD4 KRAS KRTAP12-3 LBX1 LCE1E LCK LCMT1 LCTL LDB1 LDLRAP1 LIAT1 LIF LIN28B LIPT1 LMBRD1 LMNB2 LMNTD1 LMNTD2 LMO2 LMTK3 LRP1B LRP8 LRRC15 LRRC4 LRRC73 LSM10 LSM12 LTK LYL1 MAB21L1 MACC1 MAF MAFF MAGEB4 MAGEB6 MAMDC4 MANF MAP1B MAP2K2 MAP3K11 MAPK1 MARCHF6 MARCHF9 MAT2B MBD2 MBD3 MBNL1 MBOAT2 MCCD1 MCEMP1 MDM2 MECOM MED10 MED13L MED23 MED24 MEF2B MEF2C MEF2D MEGF6 MEN1 MEST MFSD1 MICOS10 MICOS13 MICU1 MIEF1 MITF MLLT10 MMGT1 MPDU1 MPL MS4A13 MSI2 MT1M MT1X MT3 MTA2 MTERF2 MTF2 MTNAP1 MTURN MUC17 MX1 MYB MYCL MYCN MYOD1 MYOG MYSM1 NAMPT NAV3 NCAPH NCKAP1L NCR3LG1 NEU1 NEUROD1 NFATC2 NFE2L2 NFKB1 NFKBID NHLRC1 NHLRC3 NICN1 NICOL1 NIPA2 NMNAT1 NPTXR NPY5R NR2C1 NRAS NUDT2 NUDT21 NUGGC NWD2 OAZ1 OCEL1 ODAD2 OOEP OR10A4 OR52W1 OR5H1 OR8B3 OSGIN2 OTOR OTOS P2RX2 P2RY12 PAQR3 PARP12 PAX3 PAX5 PAX8 PCDHGC3 PCNX2 PDK3 PEA15 PEDS1 PELI2 PGF PHKB PIK3CD PIK3R3 PIK3R4 PIM2 PIP5K1B PKIG PLAAT2 PLD1 PNKD PNKP POU2AF1 POU2AF2 POU2AF3 POU2F2 PPARGC1A PPCDC PPM1G PPP2R2A PRCD PRDM1 PRDM6 PREX1 PRKAA1 PRR5 PRSS8 PSAT1 PSMD14 PSTPIP1 PTPN11 PTPN3 RABGGTB RABL2A RABL6 RASSF8 RBM44 RBM47 RDH10 RFK RGCC RHOB RHOD RLN2 RNF216 RNF34 ROCK1 RPL22L1 RPRML RTN4R RTN4RL2 RUNX1 RUNX2 RXRB SAMD5 SATB2 SCARF1 SCTR SDHB SEC14L1 SEC24B SELENOH SERPINB7 SERTAD2 SETD7 SH3GL1 SIX6 SKOR2 SLC17A3 SLC22A3 SLC25A19 SLC28A1 SLC38A5 SLC39A1 SLC4A4 SLC5A3 SLC6A3 SLN SMAD7 SMIM12 SMIM29 SOS1 SOX10 SOX15 SPDEF SPHK1 SPI1 SPINK9 ST3GAL4 STAG1 STAG3 STAT5B STAT6 STOX1 SUPT7L SUSD5 TAAR1 TBC1D24 TBCK TBX15 TBXA2R TCEAL4 TCF3 TCF7L2 TFAP2B TFRC TM4SF20 TMEM164 TNFSF11 TPK1 TRIM69 TRMT61B UBE3A UMPS UQCC4 VPS13A WDR12 YWHAQ ZEB2 ZNF112 ZNF419
Column: 13059_2022_2712_MOESM3_ESM.txt--Gene1
Caption: We measured dPCC for the **3**  Additional file 3. Tab-delimited table of top 2644 hits from differential PCC analysis

Genes (670): ADIPOR2 AK9 AKNAD1 ALAD ALAS1 APOO ARHGAP45 ARID1B ASPNAT ATP11A ATP1B3 AZIN1 BCL2 BCR BRD9 CA7 CA8 CADPS2 CAPZB CBFB CBX5 CCDC14 CCDC50 CCDC91 CCND3 CCNT1 CD79A CD79B CD81 CDAN1 CDK6 CDON CFAP161 CFL1 CHKA CHRNA10 CIBAR1 CITED2 CKS2 CLEC1A CLEC3A CMIP COA5 CRABP2 CRISP1 CRTC3 CSF2RB CTPS1 CYB561A3 CYP4B1 CYRIA DARS2 DCST2 DCT DDC DECR1 DENND4A DHODH DNAJC27 DOCK2 DPYD DUSP3 DUSP4 EBF1 EFNA2 EHD1 EIF3H ELMO1 ELOF1 EMB ERG28 ESR1 EXOC6 EZH2 FAM47C FAR1 FBXW12 FDX1 FERMT1 FGF22 FGFBP3 FHL3 FLI1 FLT1 FLT3 FLVCR1 FMO3 FNIP1 FOXA1 FPGS FSCN1 FURIN FUT5 GAB2 GALE GALNT12 GALNT7 GART GATA1 GATA3 GCFC2 GCLC GCLM GCNT4 GCSH GFI1 GFRA3 GHR GJA3 GLIPR1 GNG2 GOLGA5 GOLIM4 GOLM2 GPAT4 GPR35 GRXCR2 GSDMB GSS GSTK1 H2AC25 H4C7 HAND2 HARBI1 HERPUD1 HES1 HID1 HMGB3 HSD17B14 HSPA6 IDH2 IDH3A IFNA2 IGF2BP2 IGF2R IGIP IGSF5 IKBKG IKZF1 IL18 IL1R2 IL36RN IL4R IL6R ING5 INMT INTS9 INTU IRAK2 IRF4 IRF8 IRS1 IRS2 ISL1 ISM2 ISYNA1 ITGA3 ITPK1 ITPRID1 ITSN2 IZUMO4 JAK2 KBTBD6 KCNJ16 KCNK13 KCTD16 KCTD5 KDM1A KDM5C KIAA0586 KIF5A KIF6 KISS1R KLF5 KLHL35 KNG1 KRAS KRT72 KRTAP10-10 LCK LCMT1 LDAH LDB1 LDLRAP1 LIN28B LIPT1 LIPT2 LMBRD1 LMNB2 LMNTD2 LMO2 LMTK3 LPIN1 LRP8 LRRC4 LRRC73 LRRCC1 LTB4R LY96 LYL1 MACC1 MAF MAGEC3 MAMDC4 MANBA MANF MAP2K2 MAPK1 MARCHF9 MAT2B MBD2 MBNL1 MBOAT2 MCF2L2 MDH2 MDM2 MED1 MED12L MED13L MED23 MED24 MEF2B MEF2C MEF2D MEGF6 MET MFSD8 MICOS10 MICU1 MINDY2 MITF MLLT1 MLLT10 MMGT1 MOK MPL MRFAP1L1 MRM1 MT3 MTA2 MTERF2 MTF2 MTFP1 MTHFD1 MTMR6 MTURN MUC17 MVP MYB MYCN MYOD1 MYOG MYOM3 MYT1 NAMPT NCKAP1L NCOA2 NDUFA12 NFATC2 NFIX NFKB1 NFKB2 NFKBID NHLRC1 NHLRC3 NICN1 NID1 NKX2-1 NMNAT1 NPFFR1 NPTXR NR2C1 NRAS NUDT16L1 NUDT17 NUP214 NWD2 OAZ1 ODC1 OGDH OLIG3 OR1K1 OR1L6 OR2A7 OR2K2 OR52W1 OR5B3 OR5H1 OR8B3 OSGIN2 OTOR OTP OTX2 OVCA2 P2RX2 P2RY12 P4HTM PACC1 PACSIN1 PAIP2 PANK2 PARD3 PARP3 PAX3 PAX5 PAX8 PCBD1 PCDHA8 PCDHB2 PCDHB4 PCDHGA10 PCDHGC3 PCNX2 PCYOX1 PDGFB PDIA4 PDK3 PDXK PEA15 PEDS1 PET117 PFDN6 PGAM5 PGF PHF10 PHKB PHOX2A PHOX2B PIK3CA PIK3CD PIK3CG PIK3R3 PIM2 PIP4P1 PIP5K1B PKN3 PLAAT2 PLCXD3 PLD1 PLXND1 PNKD PNPLA7 PORCN POU2AF1 POU2F2 POU2F3 PPARGC1A PPCDC PPCS PPP1R35 PPP1R3E PPP2R2A PRCD PRDM1 PRDM6 PREB PREX1 PRKAA1 PROP1 PRR5 PRSS50 PRSS8 PSAT1 PSMB7 PSMC2 PSMD7 PSPC1 PSTPIP1 PTGES PTPRT PURB PWWP3A PYGB QRFP QRFPR RAB10 RABGEF1 RAC1 RAC2 RAF1 RAP2A RASA4B RASD2 RASGRP1 RASSF9 RBM15B RBM38 RBM4B RBPJ RCHY1 RDH10 RDH14 REEP4 RELB RFK RFX3 RGCC RGS12 RHOA RHOB RHOD RHOF RLN2 RNF34 RNPC3 ROCK1 RPA2 RPL28 RPRML RPS6KA1 RPS6KA3 RTL8A RUNX1 RUNX2 RYR2 SAP30BP SAR1B SATB2 SAXO4 SCGB3A1 SDHB SEC14L1 SEC61A2 SECISBP2L SENP5 SEPHS2 SERPINB7 SERPING1 SETD7 SGSH SGSM2 SH3BGRL SH3GL1 SH3TC1 SHOC2 SIAH3 SIGLEC6 SIK3 SIM2 SIRT7 SLC12A3 SLC15A3 SLC17A3 SLC18B1 SLC19A1 SLC20A1 SLC22A2 SLC22A3 SLC25A19 SLC25A47 SLC27A2 SLC28A1 SLC35C1 SLC35G6 SLC38A1 SLC38A5 SLC39A1 SLC46A3 SLC48A1 SLC4A4 SLC4A8 SLC5A12 SLC5A3 SLC75A1 SLFN12L SLN SMAD7 SMARCC1 SMARCD2 SMIM10 SMIM29 SMU1 SNX22 SNX33 SOS1 SOX10 SOX11 SOX12 SOX17 SOX8 SOX9 SP1 SPACA9 SPDEF SPHK1 SPI1 SPINK1 SPINK9 SPMIP3 SPTSSB SRM SRMS ST13 ST3GAL4 STAG3 STAT3 STAT5B STAT6 STK17B STMN3 STOX1 STXBP1 SUCLA2 SUCO SUGP2 SUPT7L SVOPL SWSAP1 SYDE2 SYK SYNGR1 SYVN1 TAAR1 TADA1 TAF7L TAFA5 TAS2R43 TAT TBC1D1 TBCK TBXA2R TCEAL4 TCF12 TCF25 TCF3 TCF7L2 TCP11L1 TCTN2 TDG TENT5D TESK1 TEX14 TFAP2A TFAP2B TFAP2C TFRC THAP11 THAP2 THBD THOC1 TIGD4 TLL1 TM4SF20 TMCO6 TMEM106C TMEM125 TMEM132A TMEM138 TMEM151A TMEM154 TMEM164 TMEM170B TMEM178B TMEM210 TMEM240 TMEM245 TMEM254 TMEM35B TMEM38A TMEM80 TMSB15A TMTC1 TMTC2 TNFRSF11A TNFRSF19 TNFSF10 TNFSF11 TNPO2 TOR1AIP2 TPK1 TRAPPC11 TRAT1 TRIB2 TRIM47 TRIM67 TRIM8 TRIM9 TRMO TRPS1 TSGA10 TSLP TSPYL5 TST TTC13 TTC33 TTC7A TTPAL TTYH2 TULP1 TULP3 TXNDC16 TYMP TYW5 UBALD2 UBE2G2 UBE2J1 UBE2U UBE2Z UCHL3 UCKL1 UCN2 ULK3 UMPS UQCRB UQCRC1 UROS USP13 UXS1 VCPKMT VGF VGLL3 VMO1 VPS13A VSIG1 VWA5B2 VWA8 WAS WDR20 WDR76 WDR83OS WIPF3 WLS WRN WSB1 XBP1 XKR7 YWHAQ ZBTB18 ZBTB38 ZCCHC4 ZDHHC1 ZDHHC2 ZEB2 ZER1 ZFP57 ZFPM1 ZMYND8 ZNF106 ZNF114 ZNF169 ZNF17 ZNF202 ZNF211 ZNF217 ZNF227 ZNF257 ZNF268 ZNF296 ZNF354B ZNF419 ZNF439 ZNF444 ZNF486 ZNF577 ZNF579 ZNF592 ZNF597 ZNF606 ZNF623 ZNF652 ZNF667 ZNF69 ZNF706 ZNF729 ZNF746 ZNF770 ZNF79 ZNF845 ZSWIM1 ZSWIM7
Column: 13059_2022_2712_MOESM3_ESM.txt--Gene2
Caption: We measured dPCC for the **3**  Additional file 3. Tab-delimited table of top 2644 hits from differential PCC analysis

Paper: PMC9241233
